Paper: PMC6788240
Gene lists read by software from the paper's tables and supplementary files (Rummagene). Names were converted to human gene symbols, whatever the organism studied; row order is not kept.

Column: NRR-14-2199.nxml--Gene
Caption: **Table 1**  Prime sequences of real-time polymerase chain reactionNGFGAP-43CRMP-2BDNFLingo-1GDNFβ-Actin
Genes (5): BDNF, DPYSL2, GAP43, GDNF, NGF
